Gene lists read by software from the paper's tables and supplementary files (Rummagene). Names were converted to human gene symbols, whatever the organism studied; row order is not kept.

Genes (20): ADCY1, AGO2, AP1AR, BMPR2, FGFR3, FOXA1, HOXA1, HS3ST3B1, ICMT, IGF1R, MTMR3, MTOR, NXF1, OGT, PI15, PPP1CB, SMARCA5, SMARCD1, ZBTB7A, ZZEF1
Column: oncotarget-05-6375.nxml--Unnamed_0
Caption: We extracted mRNA expression profiles from 7 microarray datasets [**1**]  Predicted targets of microRNA-99a/100 found with increased expression in low grade or non-invasive in Urothelial carcinoma of the bladderThe frequency of detection (from 12 Oncomine concepts) is shown, together with the Pearson's correlation coefficient to the expression of miRs-99a/100 in 72 urothelial samplesGeneFGFR3FOXA1HOXA1BMPR2ICMTMTMR3OGTZBTB7AADCY1C4orf16EIF2C2FRAP1HS3ST3B1IGF1RNXF1PI15PPP1CBSMARCA5SMARCD1ZZEF1

Paper: PMC4171637
